Paper: PMC11163730
Gene lists read by software from the paper's tables and supplementary files (Rummagene). Names were converted to human gene symbols, whatever the organism studied; row order is not kept.

Column: 13578_2024_1260_MOESM1_ESM.pdf-0-Unnamed_0
Genes (26): GCLC, BAG3, MXD1, HSPA1B, DNAJB1, HSP90AA1, CHAC1, HSPH1, GCLM, OSGIN1, ATF3, HERPUD1, HSPA1A, HMOX1, FBXO30, SLC7A11, EID3, SESN2, PPP1R15A, TXNRD1, SRXN1, SLC3A2, SQSTM1, ZFAND2A, DUSP1, DNAJB4

Column: 13578_2024_1260_MOESM1_ESM.pdf-0-Unnamed_3
Genes (19): HERPUD1, HSPA1A, EID3, SESN2, MXD1, DUSP1, PPP1R15A, BAG3, OSGIN1, SQSTM1, ZFAND2A, SLC7A11, ATF3, SRXN1, HMOX1, GCLC, CHAC1, TXNRD1, GCLM

Column: 13578_2024_1260_MOESM1_ESM.pdf-1-DNAJB9
Genes (8): GSR, ATF4, TRIB3, DUSP2, XBP1, GADD45A, DDIT4, DDIT3

Column: 13578_2024_1260_MOESM1_ESM.pdf-1-HSP40
Genes (7): TRIB3, DUSP2, GSR, XBP1, ATF4, DDIT4, DDIT3

Column: 13578_2024_1260_MOESM1_ESM.pdf-5-Target_gene
Genes (5): CDK7, DOCK1, RAC1, RAC2, CDK9
